Paper: PMC12188651
Gene lists read by software from the paper's tables and supplementary files (Rummagene). Names were converted to human gene symbols, whatever the organism studied; row order is not kept.

Column: 40104_2025_1218_MOESM3_ESM.xlsx-TargetScanHuman_8_0-TargetScan_database_was_used_to_predict_the_target_gene_of_miR-429
Genes (956): A1CF, AAK1, ABAT, ABHD4, ABI2, ACAP2, ACE2, ACP1, ACTR1A, ACTR3, ACVR2A, ACVR2B, ADAMTS3, ADAMTS8, ADARB2, ADCY2, ADCY9, ADIPOR2, AEBP2, AFF1, AFF3, AFF4, AGAP1, AGFG1, AGO2, AGO3, AHNAK, AKT2, AKT3, AMBRA1, AMFR, AMOTL2, ANK1, ANK3, ANKRD28, ANKRD40, ANKRD52, ANLN, AP1S2, AP3S1, AP4E1, APAF1, APLP2, APOO, ARCN1, ARHGAP19, ARHGAP20, ARHGAP6, ARHGDIA, ARHGEF1, ARHGEF17, ARID4B, ARID5B, ARIH1, ARIH2, ARL14EPL, ARL2BP, ARL3, ARL5A, ARL5B, ASAP1, ASF1A, ASTN1, ASXL3, ATL2, ATP11A, ATP11B, ATP11C, ATP2A2, ATP5MF-PTCD1, ATP6V0A2, ATP6V0E1, ATXN1, ATXN1L, AVL9, B3GNT2, BACH2, BAG5, BAG6, BAP1, BASP1, BAZ2B, BBX, BCL11B, BCL2, BCL9, BCLAF3, BHLHE41, BICD2, BLTP3A, BMI1, BNC2, BNIP3L, BPNT2, BPTF, BRMS1L, BRSK2, BRWD1, BRWD3, BTF3L4, BTRC, C11orf87, C6orf62, CAB39, CACNA1C, CACNA2D1, CADM1, CALHM1, CALU, CASK, CASKIN1, CASR, CASTOR2, CASZ1, CBX4, CBX5, CCDC47, CCDC68, CCNG2, CCNJ, CCNYL1, CCSER1, CDC40, CDC73, CDH11, CDH20, CDH7, CDK12, CDK16, CDK17, CDR2, CDYL, CDYL2, CEBPA, CEBPD, CECR2, CELF1, CELF2, CEP350, CEP41, CERS6, CERT1, CFAP97, CFL2, CGGBP1, CHD1, CHD2, CHD9, CHRDL1, CHST2, CHSY1, CILK1, CISH, CITED2, CKAP4, CLASP1, CLASP2, CLIC4, CLIP1, CLIP2, CNEP1R1, CNN3, CNNM3, CNOT4, CNOT6, CNOT7, CNTFR, CNTN4, COL4A3, COMMD3-BMI1, COPS2, COPS8, CORO1C, CPD, CREB1, CREB5, CREBBP, CRK, CRKL, CRTAP, CRYBG3, CSMD3, CSNK1G1, CSNK1G3, CSRNP3, CTBP2, CTDSPL2, CTNND2, CUL5, CYP1B1, DACH1, DACT1, DAG1, DCAF16, DCAF5, DCAF7, DCP2, DCUN1D1, DDIT4, DDX3X, DEK, DENND5A, DENND5B, DEPDC1B, DESI1, DESI2, DGKA, DGKH, DHX9, DLC1, DMD, DMRT2, DNAJB14, DNAJB5, DNAJB9, DNAJC1, DNAJC3, DNAJC5, DNMT3A, DNMT3B, DOCK4, DOT1L, DPY19L1, DR1, DTNA, DUSP1, DYRK2, E2F3, EFNA1, EFNA5, EFNB2, EGLN1, EGR3, EIF2B5, EIF2S1, EIF3J, EIF4E, EIF4E3, EIF5B, ELAVL2, ELAVL4, ELF2, ELK4, ELL2, ELMOD1, ELMOD2, ELOC, ENSA, ENTPD1, EP300, EPS8, ERG, ERI1, ERI3, ERRFI1, ESCO1, ESRRG, ETF1, ETS1, ETV5, EVI5, FAM107B, FAM168B, FAM217B, FAM219A, FAM3C, FAM8A1, FAT3, FBXL16, FBXO33, FBXO42, FBXW11, FBXW7, FERMT2, FEZ2, FGD1, FGF10, FGF18, FHOD1, FIGN, FLI1, FLT1, FMR1, FNBP4, FNDC3B, FOSB, FOXF1, FOXF2, FOXG1, FOXK1, FOXN2, FOXO3, FOXP1, FREM2, FRMD4A, FRMD4B, FRMD6, FRS2, FSCN1, FSTL4, FUBP1, FUBP3, FXR1, FXR2, FYN, G6PC1, GAB1, GABBR2, GABPA, GAD2, GARRE1, GATA2, GATA4, GATAD2B, GFI1, GIGYF1, GIT2, GJC1, GLCCI1, GLG1, GLI3, GLIPR2, GLIS2, GLS, GNAI3, GNAQ, GOLGA1, GOLGA7, GOLIM4, GOSR2, GPATCH8, GPM6A, GPR146, GPR158, GPR161, GPR173, GPR27, GPRIN3, GRAP2, GREB1L, GREM2, GRIN2A, GRIP1, GTF2E1, HAPSTR1, HAS2, HCCS, HCFC2, HCN1, HDHD2, HECW2, HIC2, HIPK1, HIPK2, HIPK3, HIVEP3, HLF, HMBOX1, HMGB3, HMGCR, HNF1B, HNRNPD, HNRNPK, HNRNPU, HS2ST1, HS3ST1, HS3ST3A1, HSPA13, HSPA9, HSPE1-MOB4, HSPH1, HYCC1, IAH1, IER5, IGSF3, IMMP2L, INHBA, INPP4A, INSIG1, INTS6L, INTS8, IPO8, IQCJ-SCHIP1, IQSEC2, IRS1, ITPR1, JADE3, JAG2, JAKMIP2, JAKMIP3, JAZF1, JMY, JUN, KANK1, KATNAL1, KBTBD6, KCNA2, KCNB1, KCND2, KCNK12, KCNQ4, KCTD10, KCTD15, KCTD6, KDM3B, KDM7A, KDR, KHDRBS1, KIF13A, KIF21B, KIF26B, KLF10, KLF12, KLF13, KLF3, KLF4, KLF9, KLHL3, KMT2C, KMT5B, KRAS, KRT80, LAMC1, LATS2, LCA5, LCOR, LEMD3, LEPROTL1, LFNG, LHFPL6, LHX5, LHX9, LMO4, LMO7, LMTK2, LPAR1, LPIN1, LPIN2, LRCH1, LRIG1, LRP1, LRP1B, LRP4, LRRC8A, LRRTM3, LYPLA2, LYSMD3, MAF, MAFG, MAP2, MAP3K1, MAP4K3, MAP4K4, MAPK7, MAPRE1, MARCHF6, MARCHF8, MARCKS, MATR3, MBD5, MBLAC2, MBNL1, MBOAT2, MCFD2, MDFIC, MECP2, MED1, MED13, MEX3A, MEX3B, MEX3D, MFAP5, MFN1, MGA, MGAT2, MIEF1, MINDY2, MKNK1, MLLT3, MMD, MMD2, MMGT1, MMP16, MOB4, MOCS1, MOSMO, MOSPD2, MPLKIP, MPRIP, MR1, MRAS, MRPS25, MRTFB, MSL2, MSN, MTF2, MTFR1, MTSS2, MXD3, MXD4, MYB, MYBL1, MYCN, MYO9A, MYT1, MYZAP, N4BP2, NAA50, NAB1, NALCN, NANOS1, NAPB, NBR1, NCOA2, NCOA7, NCS1, NDN, NDST1, NECTIN1, NECTIN4, NEDD1, NEDD4L, NEGR1, NEK10, NEK9, NEO1, NFASC, NFIA, NFIB, NFIC, NFYA, NGEF, NIPBL, NKAP, NOG, NOVA1, NOVA2, NPC1, NPNT, NPTX1, NR2C2, NR3C1, NR5A2, NRBF2, NRBP1, NRG1, NRG3, NRIP1, NRP2, NRXN1, NTF3, NUAK1, NUDT4, NUFIP2, NUP107, NUP153, NXPH1, NYAP1, OCLN, ORMDL3, OSBPL11, OSR1, OTUD4, OXR1, PAK3, PAK5, PALM2AKAP2, PALS1, PAM, PAN3, PARD3B, PARD6B, PARM1, PBX3, PCDH19, PCDH8, PCMTD1, PCNP, PCNX1, PCSK2, PCSK5, PDE7B, PDIK1L, PDPK1, PDS5B, PEAK1, PFN2, PHACTR3, PHB2, PHF12, PHF21A, PHF21B, PHF6, PHLDB1, PHTF2, PI4KB, PIGA, PIGH, PIK3CA, PIK3CB, PIKFYVE, PIN1, PIP4K2B, PKD1, PKIA, PLCG1, PLCL1, PLEKHM3, PLK2, PLPP3, PLPPR1, PLS3, PLXNA2, PLXNA4, PLXNC1, PMPCB, POLK, POLR1F, POU6F1, PPM1F, PPP1R10, PPP1R12B, PPP1R18, PPP1R9A, PPP1R9B, PPP2CA, PPP2R2C, PPP2R5C, PPP2R5E, PPP4R1, PPP4R2, PPP6C, PPP6R3, PRDM1, PRDM16, PRKAB1, PRKACB, PRKAR1A, PRKAR2B, PRKCA, PRKG1, PRMT7, PRR11, PRRG4, PSIP1, PTBP1, PTCD1, PTEN, PTGDR, PTHLH, PTPN11, PTPN12, PTPN13, PTPN14, PTPN21, PUM2, QKI, R3HDM2, RAB11FIP2, RAB13, RAB21, RAB37, RAB7A, RAB8B, RAC1, RANBP10, RANBP9, RAP1B, RAP2C, RAPGEF2, RASA2, RASSF8, RBFOX2, RBFOX3, RBM26, RBM38, RDH10, RECK, REEP1, REEP3, RELCH, RELN, REV1, RFX7, RGL1, RHOA, RHOQ, RHOT1, RIC1, RIMKLB, RIMOC1, RIMS2, RIMS3, RIPK2, RLF, RND3, RNF11, RNF169, RNF2, RNF38, RNFT1, ROBO2, ROR2, RPRD1A, RPS6KA2, RPS6KA3, RPS6KA6, RPS6KB1, RSPRY1, RSRC2, RTF1, RUSC2, S100PBP, SBF1, SCAMP1, SCD, SCHIP1, SCN1A, SCN2A, SCN3B, SCN5A, SCN8A, SCRT2, SDC2, SDK2, SEC23A, SEC24A, SEC31B, SEC61A2, SECISBP2L, SELENOK, SEMA3F, SEMA6D, SENP5, SEPHS1, SERINC1, SERPINC1, SERTAD4, SESN1, SESN3, SETD7, SFXN1, SGIP1, SH3GL1, SH3PXD2A, SHC1, SIAH1, SIK1, SIK2, SINHCAF, SIRAL1, SIX1, SIX3, SLC10A7, SLC14A1, SLC16A2, SLC1A2, SLC23A2, SLC24A4, SLC30A4, SLC35E2B, SLC38A2, SLC38A4, SLC39A14, SLC4A4, SLC5A3, SLC6A1, SLC6A11, SLC6A15, SLC6A17, SLC6A6, SLF2, SLIT2, SLITRK1, SLITRK2, SMAD7, SMARCAD1, SMARCD1, SMG8, SMIM13, SMURF2, SNAI2, SNAP25, SNPH, SNX30, SOAT1, SOCS5, SOCS6, SOX1, SOX12, SOX2, SOX5, SOX6, SP1, SPAG9, SPAST, SPATA2, SPATS2L, SPRED1, SPRYD4, SPRYD7, SPTSSA, SRF, SRGAP1, SRSF1, SRSF2, ST13, ST3GAL2, ST3GAL6, ST6GALNAC5, STARD13, STK10, STRN, STX12, STX1A, STYX, SULF1, SURF4, SUZ12, SYDE1, SYNCRIP, SYNJ1, SYNJ2BP, SYT1, SYVN1, TAF4, TAOK1, TARDBP, TBC1D12, TBC1D22B, TBC1D2B, TBK1, TBL1XR1, TBP, TBX5, TCF4, TEAD1, TENM1, TENT4B, TEX2, TFAP2A, THAP1, THRA, TIAL1, TJP1, TLN1, TLN2, TMCC1, TMEFF2, TMEM120B, TMEM135, TMEM164, TMEM170A, TMEM170B, TMEM200C, TMEM245, TMEM41B, TMOD3, TMPPE, TMX4, TOB1, TOGARAM1, TP53INP1, TP73, TPCN1, TPRG1, TRAK2, TRAPPC14, TRERF1, TRIM2, TRIM33, TRIM44, TRIM62, TRIM66, TRIM71, TRIO, TRMT9B, TRPV3, TSC22D1, TSC22D2, TTC13, TUBB, TUBB3, TXLNG, UBA6, UBE2B, UBE2D1, UBE2I, UBE2J1, UBE2W, UBN2, UBQLN1, UBXN7, ULK2, USP25, USP27X, USP31, USP46, USP47, USP6NL, VASH2, VAT1L, VCPIP1, VEGFA, VKORC1L1, VLDLR, VTI1A, WAPL, WASF1, WASF3, WBP1L, WDFY3, WDR82, WIPF1, WNK1, WNT16, XIAP, XKR4, XKR6, XKR8, XPR1, XRN1, YIPF5, YPEL2, YWHAB, YWHAG, ZBTB12, ZBTB20, ZBTB35, ZBTB38, ZC3H12C, ZC3H15, ZC3H4, ZC3H6, ZCCHC24, ZDHHC17, ZDHHC20, ZEB1, ZEB2, ZFAND6, ZFHX4, ZFPM2, ZFX, ZIC3, ZMYM4, ZNF148, ZNF217, ZNF281, ZNF292, ZNF395, ZNF516, ZNF518B, ZNF532, ZNF597, ZNF704, ZNF711
